Source: Rummagene, which extracts columns of genes from supplementary tables. Genes are given as human symbols even where the study used another organism, and not in the table's order.

Genes (5): CHEK2 MET BRIP1 BRCA1 STK11
Column: 40246_2024_Article_703.nxml-Table_1-Gene; 40246_2024_Article_703.nxml-Table_2-Gene

Paper: PMC11823233
